Gene lists read by software from the paper's tables and supplementary files (Rummagene). Names were converted to human gene symbols, whatever the organism studied; row order is not kept.

Genes (8): KLRB1, NCR3, FCGR3B, KLRC1, TNFSF10, KLRK1, KIR2DS1, KLRC2
Column: v1.xml-Table_2-Receptor

Paper: PMC3458134
